Source: Rummagene, which extracts columns of genes from supplementary tables. Genes are given as human symbols even where the study used another organism, and not in the table's order.

Genes (15): AIPL1, CEP290, CRB1, CRX, GUCY2D, IMPDH1, LCA5, LRAT, NMNAT1, RD3, RDH12, RPE65, RPGRIP1, SPATA7, TULP1
Column: v1.xml-Table_1-Disorder

Genes (9): CEP290, CRX, IMPDH1, LCA5, LRAT, RD3, RDH12, SPATA7, TULP1
Column: v1.xml-Table_1-Gene

Paper: PMC8108009
